Source: Rummagene, which extracts columns of genes from supplementary tables. Genes are given as human symbols even where the study used another organism, and not in the table's order.

Genes (5): CD19, THY1, PTPRC, CD34, NT5E
Column: abo-87-02-e2022-0084.nxml-Table_1-Target

Paper: PMC11619711
